Source: Rummagene, which extracts columns of genes from supplementary tables. Genes are given as human symbols even where the study used another organism, and not in the table's order.

Genes (1189): NFATC3 PCK1 NR3C1 SLC2A4 SLC7A11 AQP2 PAWR BCL3 PBK RENBP MLPH LIF EEF1A1 F8 COL7A1 IER3IP1 ADRB1 RPS6KB2 NR1H4 POU2F1 SLC2A2 PPP5C APP HDAC6 TNFRSF11B GNS CALCR ACLY ANGPT1 RASA1 CUTA TDRD7 ACP3 SLC38A2 LARS1 KIF20B ABCG1 PLCB1 IL2RA FLT4 GRIN1 DLAT OXTR HADHB HSPA2 ALAS1 IL4 MUC2 NCBP1 GJD2 EP300 DAXX CYP3A43 CRLF1 CDH5 GFAP CHRNA1 FXYD2 AQP1 MT3 FTMT RNASE3 CCL13 CALB1 BAP1 EGR2 JUN BCAM MSTN BID CXCL1 PLSCR1 SAA2 KCNK10 EPHB2 MAPK12 HMOX1 CD1A PFKL CA2 F2R RGN CD80 RHOA GRM1 ICAM1 CD40LG CALR CEBPB CDC42 KCNMA1 SCARB2 ABAT NR1I2 CYP2A6 TXNRD1 GAPDH CITED1 ZFHX3 PLA2G4A WEE1 INPPL1 SLC1A7 GABBR1 GLA F2 CD69 MAP4K4 DBI NKX3-1 CFLAR PPARD EDNRA AMY1C CEBPA BAD KCNJ11 XDH CASP3 FBXO32 MUC1 ABCG2 PLCB2 LGALS1 PSORS1C2 MAPT AQP5 BAX SETD2 HIF3A ECI1 IL2 SCARB1 MEF2A VEGFA KLK3 TGFB3 RNASEL TNFSF10 ACOX1 RPP21 NOX3 BCL2L1 FOXO1 IRF1 SELE OPRM1 CAT CAMKK2 TERF1 FOS G6PD MAPK8 RBP2 ALAD PARK7 SPP1 SULT1E1 DLG4 SLC34A1 HCN4 PTEN SOAT2 E2F1 TMPRSS13 PAPPA DLD VCAM1 RUNX1T1 BMF POLB GSR TAC1 CAPN1 MMP2 CYP2C9 BTK PRKCD LPL MSH2 EGR1 RPLP1 SGK3 HMBS DDIT3 UGT1A1 PRL TH PTGES2 HK2 ITGAL CDK4 GAA HSD11B2 LIPG NPEPPS PPP2R2A ADRA1A TIMP1 MBP TNFSF11 APC ENPP7 YWHAB PIM1 SELP CCR5 IL1A HTR2A ITGB5 ADRA2A PTGIS ABCC3 MCAT XIAP EHHADH NT5E F2RL1 CGB8 NR0B2 LRP1 FBN1 CCNE1 ACP5 IGF1 MAPK13 MAPK7 CD14 EMP2 SYN1 DRD5 CTSD IGF2 INS TRPM8 RARA ACACA HSD11B1 SPEN CCK DCAF5 ARL6IP5 FDPS PLAUR NTRK2 PKLR MMP3 NR1I3 CHRNA6 FGF10 CD28 TRPM2 CYP2C8 ABCA3 GUCY1B1 GNMT MSH6 CRHR1 NOS2 CHI3L1 GSTA2 TACR1 VIPR1 ACE2 NOTCH1 CTNNA1 ATP5F1B SERPINE1 CCR2 PTGIR SIRT2 OCLN ADIPOQ TYRP1 RUNX2 PLK2 SCN5A SCNN1A CAPN2 MYB MOGAT2 IMPA1 PIK3R1 NFKB1 PDX1 PTPN11 MMP10 IKBKB MAOA CALM3 PNP CYP1A1 ABCC4 PRKCG ITGB3 RPSA CXCL12 CYP21A2 ADIPOR1 GBA2 GNA12 RPLP0 C1R PDGFB HIF1A RBM45 CD163 S100G EIF4EBP1 CCNB1 HAS2 LEP KAT6B EIF6 EEF1E1 APOB NOS3 BMPER PGR NFE2 PARP4 SLC1A6 B4GALT4 CDKN2A PGF MAPK10 SLC3A2 SLC17A8 MYD88 SLC6A2 CCR4 PSME3 CTRC JAK2 FGF18 DECR1 DNAJB4 BRCA2 GH1 MYC ITGA2 SCNN1B ALOX5 ZBTB7A SLC28A2 IKBKG UCP1 HSPA5 EGFR PTGS2 AANAT PARP1 IGFBP3 TNF CYBB HSPD1 MPO OPCML CA1 BCL2L11 AURKC CSF3R PTPN6 TBXA2R SULT1A1 CX3CL1 SDHB RELA DNPEP FAH VEGFC BCL2 SRSF11 RUNX1 KCNIP2 CHUK CHEK2 GRIA1 NPSR1 IDO1 CHRNA4 IGFBP5 DUT CSF2 CPT1A CDC37 GRIN3A KRT10 SLC6A4 REG1A NTRK1 COL1A2 PCDHAC2 PYGL NOXA1 MAP2K1 CASP12 FCAMR MTOR IL12B OXT ELANE JUP APOE BAK1 DIO1 SPHK1 FABP1 DBT OLR1 TEK CDKN1A F5 RIOX1 REN SLC26A6 HSD17B13 TOP2A STAR VDAC1 NTF3 MAP2 SLC22A5 BARD1 STK39 AMY2A CYP3A4 AGRN PTGER2 XBP1 KCND2 NRCAM ADORA2A PRCP ABCB5 MAPK9 IFNAR2 RPLP2 CASP8 PTRH1 SOCS7 HRK PCSK9 ABCA2 TRPC3 POLR2A ADAM10 NOX1 HTR1A CCND3 GNRHR HP ARC CLEC7A PNLIP IRS1 AHCYL1 TRIM63 CASP9 RET HIRA GJA1 MMP7 MAP1A CYP7B1 AKR1C1 ODC1 CALCA PTGFR LHB CYP2E1 RAP2A KLF10 GAD1 NGF SMAD2 PPARA TLR4 TRPV4 KLK10 GNAS PPARG TLR2 FOSB PCDHGB3 CYBA ECM1 CDH11 TCF7 ADIPOR2 HBB TNPO1 DRD2 CDK5R1 MAP1B CYP24A1 PLG TG GJB1 ABCB4 P4HB TDRP SGK1 TRAF2 HSD17B7 GATA2 CDH1 ING4 CCN5 SLC4A4 PSMD3 BRCA1 ALDH2 PLIN2 FOSL1 GDNF CYP11B2 GABRA2 CHRNA9 ENPEP SLC5A1 HDC PYY RASGRF2 CREM FGF7 DDC MT-ND6 CYP19A1 SP1 GADD45A GSTP1 PGA5 CD86 CCR1 DGKQ GPD2 DLC1 P2RY12 MS4A2 NCOA1 PER1 CCNA2 HMGCR TRIOBP PDGFRB NOX5 HSPA1B RAF1 HRH2 GLB1 PPP3CA MPZ FBLN2 ITGA3 CDKN3 CES2 PTK2 UGT1A6 MAPK8IP2 JAK3 CYP2D6 SLC6A3 PCOLCE BAG3 IVL TP53 NR1H3 TRAP1 PCDH12 TREH SLC17A5 IFNB1 NXT1 PECAM1 DOK2 GPLD1 TNNT2 SPI1 CCNE2 ITGB2 GABPB1 TIMP4 SLC10A2 ADM2 MSLN ALDH3A1 FGFR2 FAS FASN ATP1A1 ATMIN PCSK1 PGP PLB1 PREP CTSB TPO ITGA6 MAPK3 PPARGC1B ANXA5 PTGER3 ACADM GGT5 TRPM4 F3 PTPN1 FABP6 PPBP MYCN BGN DFFB VTCN1 NPY TYMP SMAD3 CTLA4 TGFBR1 IGFBP2 FASLG RB1 SFTPB SREBF2 COMT CNP CCL3 ERBB2 HSPB1 GCG DNAJB1 AGT KDR EDN1 EIF2S1 RACK1 MAP2K4 NCF1 PFKM DHFR CCL5 EIF4E VNN1 CREBZF PCNA SFN NEK11 GPCPD1 RXRA CAV2 PCSK2 ATF2 TDP1 MAP2K5 IER5 NUF2 E2F2 SPDEF PRODH CYBRD1 CASP6 MIOX BMPR2 SDHC NPM1 LGSN STAT1 CASP2 GOT1 PRDX4 ITPR1 MIF KCNK5 LEPR EGF MT2A CCL16 PAEP BIRC5 TFF1 COL4A4 LTA SLCO6A1 AOC3 BGLAP ACE IBSP PTPRG PTGES PDHX CES1 NQO1 TRPV3 LITAF TNFRSF10B DNTT ABCC2 BCHE PRKD1 RPS6 EIF4G1 MMP8 CASP10 FSHB MAPK1 GRM5 BIK BCL2L10 PAK2 IL6 CCL4 FABP5 PSMG1 NOX4 KARS1 CCNG1 APAF1 BCL2A1 PARG TIMP3 PAK1 ATP2C1 SRC FAAH STT3A ACSL4 NPPC KCNJ1 OAS3 MDC1 MAOB TEP1 COL1A1 ABCC1 HPGD KAT5 BMP2 PIP4K2A HGF STAT3 G6PC1 GNRH1 SMAD7 COL4A2 MKI67 CHRNB2 CSRP1 DNMT1 EPHX1 WT1 THBS1 DUSP22 PLK1 ADORA3 XPR1 COL2A1 CRYAB RETN ADRB2 TSC22D3 IFNA13 CACNA1C GPT2 UCP3 HTR1B MGAM FN1 THBD GAD2 SOD2 BIRC3 JAK1 SMAD1 LIPE ACTB PRKCE PTH NF1 RGS4 MSH3 LTBP1 IGFBP1 BIRC2 PLCE1 SI GATM LILRB1 OR1D2 NPPA CDK2 SLC17A7 ARG2 SPARC IL5 KCNK2 GRIN2A ATM SOD1 XRCC6 SLC5A11 CAV1 APOA1 ABCB8 PLA2G2A FYN TGM2 MC4R SLC9A3 TIMP2 ABI1 ALAS2 TSHB BCO1 CTNNBIP1 CCL11 TXNIP CAMK4 CCND2 TGFA ALPI AWAT1 PLCG1 HOXA11 PLAU CASP1 MSX2 MAP1LC3B AKT1 HPSE CDK6 MAP3K5 IGF1R LCT GSK3B SPTAN1 MDM2 SLC37A4 ADM FANCD2 TBXAS1 EPOR CXCL8 CCN2 GYPA CHKB SPZ1 BUB1 TICAM1 SLC1A5 ADCY10 PYGO1 AGTR1 SERTAD3 PSMB4 CA9 TXN AAGAB ESR1 CASP7 CCNB1IP1 TGFBR2 ALDH18A1 ABCA1 CFTR INSR CHAT NPTN SLC11A2 HERC5 BMP4 SLC2A1 TERT CCL20 CD274 FOSL2 CRAT GHR AMD1 CRTC3 CDC25B CDKN1B CCR3 SOD3 ALOX12 IFNG DPAGT1 CYP27B1 HNF1A MTNR1B VCP CDCP1 JUND CD247 F11R LCAT AHSA1 GPT CDC20 PIDD1 NDUFS1 NFATC1 CHRM1 MAPK8IP1 GATA1 OPRD1 GATA3 NRP1 MGST1 SLC6A1 BDNF CYP11B1 CNN3 MRPL42 HSD3B2 SLC12A2 PROC IL1B SLC7A8 GCH1 TNFRSF10A TSPO FUS NFKBIA BATF3 PRKAG2 CXCR4 AUH SNAI1 PRKCZ DUSP1 TFAM NRF1 TGFB2 NCOR1 MAGI2 PDE10A NAT1 ACSL1 GNAI3 LBP HS3ST3A1 CASR OGG1 MAP2K7 GAL DGAT2 KCND3 SCD PRSS1 CDC25C GSTM1 PFKFB4 ACHE GLS2 CXCL5 PGD ADCYAP1 IL13RA2 AHR PURA PRKDC MMP13 HRH1 CD320 CD44 RYR2 GPR3 CCND1 SLCO1B3 CDH6 SOAT1 ITPKA PRKCA FGF2 SDC3 SREBF1 JUNB TNC ERBB3 PENK CYP17A1 FCER2 ESR2 PDE4A ACTA2 ITGA5 RASSF1 GSTA1 SRD5A2 NFE2L2 APOD HRAS HBEGF CD36 TOP1 HMGB1 SMPD2 IL1RN SLC18A2 SLC7A5 ISYNA1 NPS GZMB CDK7 PAM TYR GAP43 HEY1 ADCY2 TRIM26 AKR1C3 CDKN2AIP MCL1 TIAM2 ABCB1 PPY NECTIN1 GLRA1 TRPA1 SLC5A5 MME ELK1 CD5L ANTXR2 CRH CLEC11A MT1E TGFB1 ITGAM CYCS HNF4A IL23A CYP4B1 PRKCB ARRB1 MMP9 AURKA PLP1 PPARGC1A BBC3 SIRT1 ECE1 RXRB SCNN1G POR PON1 GPER1 AR RASGRF1 MMP1 ALB MS4A1 FLT1 CYP1B1 IL13 PRDX5 C3 GCLC PMAIP1 CXCL2 GUCY2F C5AR1 MLN YWHAZ POMC IL18 KATNA1 ENOX2 ADCY8 CD40 TRPV1 CCL2 SAFB NCEH1 IL17B GUSB CAMP MEF2D TGM1 CXCL10 NR3C2 BCL2L2 CYP8B1 UCHL1 KLK4 GLIPR2 ITGB1 CYP1A2 MAP3K1 HSD3B1 CIITA ADRB3 CD83 MDK PDE4D OGA PDGFA DHCR7 TUBA1A TLR9 CTNNB1 CCR7 DUOX2 GCK CYP7A1 PITPNM1 TAT ELN OPRK1 MMP14 BOK ALPL PTGS1 MTTP CRYZ HTR3A TNFRSF11A FBLN1 CLDN4 NR2C2 ALG5 NR4A1 PML UCP2 NQO2 HK1 NRG1 DCT CDC25A PDYN CYP2B6 HSF1 GRIN2D GSTM2 COL3A1 IL10 FABP4 BSG GRM4 MET SLC7A7 PDCD1LG2 AZIN1 LDLR ITGA4 CXCL11 SLC16A7 AKR1B1 VDR PLAT C5 GLUL ITGA2B GNAI1 CDK12 ESRRA AQP4 RAC1 HCRT ACTN1 TNFRSF1A B2M CSNK1A1 SYK TNFRSF1B CHRNA7 SLPI CRP CETP NFAT5 CREB1 HCN2 FXN CTH ID1 TGFB1I1 SLC23A2 ETS1 EGLN1 JAG1 PCYT1A CACNA1H SELL RAD51 CLCNKB IRF3 SNCA TRAF1 INMT
Column: 12911_2018_592_MOESM1_ESM.xls-Sheet2-target
Caption: We integrated **1**  – HIT_herb_target.xls. 23,453 herb-target associations between 1016 herbs and 1214 targets were collected and integrated from the HIT database. (XLS 1200 kb)

Paper: PMC5872392
